Source: Rummagene, which extracts columns of genes from supplementary tables. Genes are given as human symbols even where the study used another organism, and not in the table's order.

Genes (28): AIRE ALPI ARPC1B CD55 CTLA4 CYBB DGAT1 DOCK8 ELF4 EPCAM FOXP3 GUCY2C HPS1 IL10RB LCT LRBA MTTP MYO5B PLVAP SAR1B SI SLC26A3 SLC9A3 STAT1 STAT3 SYK TTC7A XIAP
Column: 439_2023_Article_2524.nxml--Gene
Caption: differentiation defects, hyper and auto-inflammatory disorders and regulatory T cells and immune regulation (Table **1**)  Classification of monogenic diarrhoeal disordersTTC7AALPIPLVAPMYO5BEPCAMGUCY2CSLC9A3SLC26A3ELF4DGAT1LCTSIMTTPSAR1BARPC1BDOCK8LRBASTAT1STAT3SYKXIAPCD55CYBBHPS1FOXP3IL10RBCTLA4AIRE

Paper: PMC10182111
